Paper: PMC4534592
Gene lists read by software from the paper's tables and supplementary files (Rummagene). Names were converted to human gene symbols, whatever the organism studied; row order is not kept.

Column: ECAM2015-365484.pdf-3-Genes
Genes (11): SEMA5A, MPPED2, AKR1C3, CYP1B1, DOCK8, AKR1C1, CYP1A1, SPINK6, EDIL3, SCGB1A1, ALDH3A1
